Gene lists read by software from the paper's tables and supplementary files (Rummagene). Names were converted to human gene symbols, whatever the organism studied; row order is not kept.

Genes (487): ABCB1 ABCB4 ABCD2 ACSS3 ACTC1 ADAMTS19 ADGRF5 ADM2 ADRA1B ALDH1A1 ALDH1A3 ANKRD35 ANO5 AOC1 APLN ARAP2 ARFGEF3 ARHGEF16 ARHGEF26 ARHGEF35 ARHGEF4 ARHGEF5 ARPP21 ARSI ASXL3 BBOX1 BCL11A BDKRB1 BDKRB2 BEX5 BICDL1 BIK BMP4 BMP6 BNC2 BRINP3 C1QL2 C3 CA9 CACHD1 CACNA1B CACNA2D3 CALCA CALHM1 CAMSAP3 CBFA2T3 CCK CCL2 CCL3 CCNA1 CCND2 CCSER1 CD1D CD200 CD24 CD300C CD300LB CD34 CD55 CD74 CDA CDH10 CDH11 CDH5 CDKN2C CDS1 CELA1 CELF2 CES1 CFTR CHL1 CHRNA4 CLDN9 CLEC2B CLEC7A CNGA1 CNR1 CNTN5 COCH COL11A1 COL12A1 COL15A1 COL2A1 COL3A1 COL4A3 COL4A4 COL4A6 COLEC10 CPA6 CPXM1 CPXM2 CRACD CRISP2 CSF1R CSF3 CTSH CTTNBP2 CX3CL1 CXCL1 CXCL8 CYP27A1 CYP7B1 CYTL1 DAPK1 DCDC2C DIRAS3 DLGAP1 DLGAP2 DLGAP3 DLL4 DLX3 DMKN DMRT1 DNAJC5G DOK5 DRD5 DSC1 DSG2 DSP ECEL1 EDARADD EGR4 EHF ELMO1 EML5 ENPP1 ENPP2 ENPP4 ENPP5 ENTREP1 EPHB6 EPHX4 EPYC EREG ESM1 ESPNL ESRP1 ESRRG ETV4 F2RL2 FAM110C FAM209A FBN3 FCMR FEZF1 FEZF2 FGF19 FGF9 FLI1 FLT1 FLT3 FNDC1 FOXF1 FSTL5 FXYD5 GABRA2 GABRE GABRG1 GADD45G GAL GALNT14 GAP43 GATA4 GATA5 GATM GCNT2 GDA GDF6 GGT5 GJB6 GLP2R GNAI1 GOLT1A GPC5 GPC6 GPM6B GPR68 GRAMD1C GRB14 GRIA4 GRIN2B GRIP2 GRPR GSC2 GSTM3 GSX2 HAP1 HAS1 HCK HCN4 HELT HLA-DPA1 HLA-DRA HLA-DRB1 HLF HMX1 HMX2 HMX3 HOXB2 HOXB3 HOXB4 HOXB7 HOXB9 HRH2 HS3ST1 HS6ST3 HSH2D HSPB8 HTR3A IDO1 IFI27 IFITM1 IGF2 IGF2BP1 IGFBP2 IHH IL11 IL24 IL36RN IL4R INHBA IQGAP2 IRAK3 IRF4 IRX4 ISL1 ITGA7 ITGA9 KCNA1 KCNA3 KCNB2 KCNJ2 KCNJ8 KCNK1 KCNK10 KCNK13 KCNK5 KCNS3 KIF1A KIT KLF14 KLHDC7A KLHDC7B KLK1 KLRG2 KRT17 KRT34 KRT75 LAD1 LAMA2 LAMP3 LAMP5 LARGE2 LGALS9 LHX5 LHX6 LHX8 LONRF2 LRAT LRRN1 LY75 LYPD6B MAB21L2 MAGEB6 MAGEC1 MAGEC2 MAP3K21 MAP3K9 MARCO MCIDAS ME1 MEOX2 MERTK MET MFNG MGMT MKX MME MMP10 MPO MPZL2 MSI1 MSTN MSX2 MYCT1 MYH10 MYO16 MYO1D NALF1 NEFH NES NETO1 NIPAL1 NKX2-1 NKX2-8 NKX6-1 NLGN4X NMRK2 NMUR2 NOTO NOVA1 NPY1R NPY2R NR2E1 NRCAM NSG1 NT5E NTF3 NTN1 NTRK2 NTSR1 OR51B4 OVOL2 P2RX2 P2RY1 PABPC4L PAX2 PCDH17 PCOLCE2 PCYT1B PDE9A PDGFRL PDK4 PDX1 PDYN PGR PHF24 PI16 PI3 PITX2 PLAT PLBD1 PLCH1 PLCXD3 PLEK2 PLEKHG1 PLPPR5 PMP2 PNLIPRP3 POSTN PPP1R16B PPP1R1A PPP1R9A PPP2R2C PPP4R4 PRDM8 PREX1 PREX2 PROK2 PROM1 PROX1 PRSS16 PRSS22 PRSS35 PSG1 PSG5 PTF1A PTGER2 PTGER4 PTGS2 PTPRO PTPRZ1 RAB3C RAET1L RAI2 RASGEF1B RBM11 REG3G RGS13 RIPK4 RIPOR2 RIPPLY2 RNF223 RPE65 RPRM RSPO1 RTN1 RYR2 SAMD5 SCUBE3 SDK1 SDR16C5 SELENOV SEMA3D SEMA3E SEMA3G SEMA6A SERPINA1 SERPINA2 SERPINA6 SERPINB1 SERPINB7 SERTAD4 SFRP2 SH3BGRL2 SIGLEC9 SLC15A1 SLC16A9 SLC25A27 SLC30A2 SLC35D3 SLC40A1 SLC6A17 SLC7A2 SLC7A3 SLITRK4 SLPI SMOC2 SNAP91 SNTG2 SORL1 SOX2 SPACA3 SPINK1 SPINT1 SPOCK3 SPRR2D ST8SIA2 STAC STEAP1 STK26 STON1-GTF2A1L STXBP2 SUSD5 SYT1 SYT13 SYT14 SYTL5 TAFA5 TAL1 TBX20 TBXT TC2N TCEAL2 TCEAL7 TCF15 TCIM TDRD15 TENM2 TENM4 TFAP2B TFCP2L1 TGFA TMEM100 TMEM150C TMEM163 TMEM176A TMEM176B TMEM200A TMEM200C TMEM233 TMEM273 TMEM74 TMEM92 TMIE TMOD1 TNFRSF11B TOX3 TRIML2 TRPV4 TTC22 TUSC1 TXK UBE2QL1 UGT3A2 UGT8 UNC5D UNCX USP53 VDR VGF VGLL2 VIP VIT VWDE WNT3A WT1 XAF1 XAGE5 XDH XKR6 ZBP1 ZDHHC23 ZFR2 ZMAT4 ZNF385B ZNF518B
Column: 12920_2025_Article_2218.nxml-Table_1-ENSEMBL_GENE_ID; 12920_2025_2218_MOESM1_ESM.xlsx-Upregulated-Gene; 12920_2025_2218_MOESM1_ESM.xlsx-Upregulated_Gene_List-Unnamed_0

Genes (33): ADM2 ADRA1B APLN BDKRB1 BDKRB2 C3 CALCA CCK CHRNA4 CNR1 DRD5 F2RL2 GABRA2 GABRE GABRG1 GAL GLP2R GRIA4 GRIN2B GRPR HRH2 LYPD6B NMUR2 NPY1R NPY2R NTSR1 P2RX2 P2RY1 PDYN PTGER2 PTGER4 VGF VIP
Column: 12920_2025_Article_2218.nxml-Table_3-ENSEMBL_GENE_ID; 12920_2025_Article_2218.nxml-Table_3-Symbol; 12920_2025_2218_MOESM1_ESM.xlsx-33_Genes_of_Neuroactive-ENSEMBL_GENE_ID; 12920_2025_2218_MOESM1_ESM.xlsx-33_Genes_of_Neuroactive-Symbol

Genes (739): A2M ABCB1 ABCB4 ABCD2 ACSS3 ACTC1 ADAMTS19 ADCYAP1R1 ADGRF5 ADM2 ADRA1B AHNAK2 AKAP14 AKR1C3 ALDH1A1 ALDH1A3 AMIGO2 ANKRD35 ANKRD66 ANKUB1 ANO5 ANXA1 ANXA13 AOC1 APLN AQP4 ARAP2 ARFGEF3 ARHGEF16 ARHGEF26 ARHGEF35 ARHGEF4 ARHGEF5 ARID5B ARL4C ARMC3 ARPP21 ARSI ARX ASB5 ASS1 ASXL3 AXL BBOX1 BCL11A BDKRB1 BDKRB2 BEX5 BHLHE41 BICDL1 BIK BMP4 BMP6 BMP7 BNC2 BRINP3 BST2 C11orf87 C1QL2 C3 C6orf118 C7orf57 C7orf78 CA9 CACHD1 CACNA1B CACNA2D3 CALCA CALHM1 CAMSAP3 CAVIN3 CBFA2T3 CCDC160 CCDC170 CCK CCL2 CCL3 CCNA1 CCND2 CCSER1 CD1D CD200 CD24 CD300C CD300LB CD34 CD55 CD74 CD9 CDA CDC20B CDH10 CDH11 CDH16 CDH5 CDH6 CDKN2C CDS1 CELA1 CELF2 CES1 CFAP100 CFAP107 CFAP141 CFAP144 CFAP276 CFAP46 CFAP52 CFAP61 CFAP65 CFAP77 CFAP90 CFTR CH25H CHI3L1 CHL1 CHRDL1 CHRNA4 CIMAP3 CIMIP5 CLDN9 CLEC11A CLEC2B CLEC7A CLGN CLU CNGA1 CNR1 CNTN5 COBL COCH COL11A1 COL12A1 COL15A1 COL18A1 COL1A2 COL22A1 COL2A1 COL3A1 COL4A3 COL4A4 COL4A6 COL6A1 COL6A2 COL6A3 COLEC10 CP CPA6 CPXM1 CPXM2 CRACD CRB2 CRISP2 CRISPLD1 CRYBG1 CRYM CSF1R CSF3 CSH1 CTNND2 CTSH CTTNBP2 CX3CL1 CXCL1 CXCL2 CXCL8 CYP27A1 CYP46A1 CYP7B1 CYTL1 DAPK1 DCDC2C DCN DEPP1 DIRAS2 DIRAS3 DLGAP1 DLGAP2 DLGAP3 DLL4 DLX3 DMKN DMRT1 DNAAF1 DNAH7 DNAH9 DNAJC15 DNAJC5G DOK5 DPP4 DPYSL5 DRC1 DRC7 DRD5 DSC1 DSG2 DSP DTHD1 DYNLT5 ECEL1 EDARADD EGR1 EGR4 EHF ELFN1 ELMO1 ELMOD1 EML5 ENKUR ENPP1 ENPP2 ENPP4 ENPP5 ENTREP1 EPAS1 EPHB6 EPHX4 EPPIN EPYC EREG ERICH3 ERMN ESM1 ESPNL ESRP1 ESRRG ETV4 F2RL2 FABP7 FAM110C FAM181A FAM184A FAM209A FAM81B FBLN1 FBLN5 FBN3 FCMR FEZF1 FEZF2 FGF14 FGF19 FGF9 FIBCD1 FLI1 FLT1 FLT3 FNDC1 FOCAD FOXA1 FOXF1 FOXJ1 FOXN4 FRMD3 FSTL5 FXYD5 GABRA2 GABRE GABRG1 GABRG2 GADD45G GAL GALNT14 GAP43 GATA4 GATA5 GATM GCNT2 GDA GDF6 GDPD2 GFAP GGT5 GJB6 GLP2R GMNC GNAI1 GOLT1A GPC3 GPC5 GPC6 GPM6B GPR37L1 GPR55 GPR68 GRAMD1C GRB14 GRIA4 GRIN2B GRIN3A GRIP2 GRPR GSC GSC2 GSTM3 GSX2 H4C5 HAP1 HAS1 HCK HCN4 HELT HILPDA HLA-DPA1 HLA-DRA HLA-DRB1 HLF HMX1 HMX2 HMX3 HOXB2 HOXB3 HOXB4 HOXB7 HOXB9 HRH2 HS3ST1 HS6ST2 HS6ST3 HSH2D HSPB3 HSPB8 HTR3A HTRA1 HYDIN IDO1 IFI27 IFITM1 IGF2 IGF2BP1 IGFBP2 IGFBP3 IGFBP5 IGFBP6 IGFL3 IHH IL11 IL13RA2 IL24 IL36RN IL4R IL5RA INHBA INHBB INSIG1 INSIG2 IQGAP2 IRAK3 IRF4 IRX4 ISL1 ITGA7 ITGA9 ITIH5 KCNA1 KCNA3 KCNB2 KCNH5 KCNJ16 KCNJ2 KCNJ8 KCNK1 KCNK10 KCNK13 KCNK5 KCNMA1 KCNN3 KCNS3 KIF1A KIT KLF14 KLHDC7A KLHDC7B KLHDC8A KLK1 KLRG2 KRT17 KRT18 KRT34 KRT75 KY LAD1 LAMA1 LAMA2 LAMP3 LAMP5 LARGE2 LGALS3 LGALS9 LHX5 LHX6 LHX8 LONRF2 LOXL1 LRAT LRRC15 LRRC2 LRRC32 LRRC9 LRRIQ1 LRRN1 LY75 LYPD6B MAB21L2 MAGEA1 MAGEB6 MAGEC1 MAGEC2 MAN1A1 MAP3K19 MAP3K21 MAP3K9 MAP6 MARCO MCIDAS MDK ME1 MEOX2 MERTK MET MFAP4 MFNG MGMT MGP MIMS1 MKX MLC1 MME MMP10 MMP3 MMRN1 MORN5 MPO MPZL2 MSI1 MSTN MSX2 MYBPH MYCT1 MYH10 MYLK MYO10 MYO16 MYO1D MYOF NALF1 NDP NEDD9 NEFH NEFM NES NETO1 NFASC NIBAN1 NIPAL1 NKX2-1 NKX2-8 NKX6-1 NLGN4X NMRK2 NMUR2 NOTO NOVA1 NPY1R NPY2R NR2E1 NRCAM NRN1 NSG1 NT5E NTF3 NTN1 NTRK2 NTSR1 OLFML2A OR4A16 OR51B4 OVOL2 P2RX2 P2RY1 PABPC4L PACSIN1 PAX2 PCDH15 PCDH17 PCOLCE2 PCYT1B PDE9A PDGFC PDGFRL PDK4 PDX1 PDYN PGR PHF24 PI15 PI16 PI3 PITX2 PLAT PLAU PLBD1 PLCH1 PLCXD3 PLEK2 PLEKHG1 PLPPR5 PMP2 PNLIPRP3 POSTN PPIC PPP1R16B PPP1R1A PPP1R1B PPP1R9A PPP2R2C PPP4R4 PRDM8 PREX1 PREX2 PROK2 PROM1 PROX1 PRSS16 PRSS22 PRSS35 PSG1 PSG2 PSG5 PTF1A PTGER2 PTGER4 PTGIR PTGS2 PTN PTPRO PTPRZ1 PYCARD PZP RAB3B RAB3C RAET1L RAI2 RASGEF1B RASSF2 RBFOX1 RBM11 RBP1 RBPMS REG3G RFTN2 RFX4 RGMA RGS13 RIPK4 RIPOR2 RIPPLY2 RNF128 RNF223 RPE65 RPRM RPS4Y1 RPS4Y2 RSPH1 RSPH4A RSPO1 RTN1 RYR2 S100A10 S100P SAMD5 SBSN SCG2 SCUBE3 SDK1 SDR16C5 SELENOV SEMA3D SEMA3E SEMA3G SEMA6A SERPINA1 SERPINA2 SERPINA6 SERPINB1 SERPINB7 SERTAD4 SEZ6 SFRP2 SGCD SH3BGRL2 SIGLEC9 SLC12A7 SLC15A1 SLC16A9 SLC25A27 SLC30A2 SLC35D3 SLC35F1 SLC40A1 SLC47A2 SLC4A4 SLC6A17 SLC7A2 SLC7A3 SLITRK4 SLPI SMOC2 SNAP91 SNCAIP SNTB1 SNTG2 SORL1 SOX11 SOX2 SOX21 SOX6 SP6 SPACA3 SPINK1 SPINT1 SPOCK3 SPON2 SPP1 SPRR2D SPRY4 SRGN ST8SIA2 ST8SIA4 STAC STC1 STEAP1 STK26 STOML3 STON1-GTF2A1L STXBP2 SULF2 SUSD2 SUSD5 SV2B SYNPR SYT1 SYT13 SYT14 SYT7 SYTL5 TACR1 TAFA5 TAL1 TBX20 TBXT TC2N TCEAL2 TCEAL7 TCF15 TCIM TDRD15 TEKT1 TENM2 TENM4 TFAP2B TFCP2L1 TFPI TGFA TGFB1I1 TM4SF1 TMEM100 TMEM108 TMEM130 TMEM150C TMEM158 TMEM163 TMEM176A TMEM176B TMEM200A TMEM200C TMEM233 TMEM255A TMEM273 TMEM74 TMEM92 TMEM98 TMIE TMOD1 TMPRSS7 TNC TNFRSF11B TOGARAM2 TOX3 TPM2 TPPP3 TRIM22 TRIML2 TRPV4 TSPOAP1 TTC22 TTLL9 TTYH1 TUNAR TUSC1 TXK TYRP1 UBE2QL1 UGT3A2 UGT8 UNC5D UNC80 UNCX USP53 VCAN VDR VGF VGLL2 VIP VIT VSNL1 VWA3A VWA3B VWA5B2 VWDE WDR38 WDR49 WIPF1 WNT3A WT1 XAF1 XAGE5 XDH XKR6 XYLT1 ZBBX ZBP1 ZDHHC15 ZDHHC23 ZFR2 ZMAT4 ZMYND10 ZNF385B ZNF518B
Column: 12920_2025_2218_MOESM1_ESM.xlsx-Both_Up-down-Gene; 12920_2025_2218_MOESM1_ESM.xlsx-Both_Up-down-Ensembl

Genes (739): A2M ABCB1 ABCB4 ABCD2 ACSS3 ACTC1 ADAMTS19 ADCYAP1R1 ADGRF5 ADM2 ADRA1B AHNAK2 AKAP14 AKR1C3 ALDH1A1 ALDH1A3 AMIGO2 ANKRD35 ANKRD66 ANKUB1 ANO5 ANXA1 ANXA13 AOC1 APLN AQP4 ARAP2 ARFGEF3 ARHGEF16 ARHGEF26 ARHGEF35 ARHGEF4 ARHGEF5 ARID5B ARL4C ARMC3 ARPP21 ARSI ARX ASB5 ASS1 ASXL3 AXL BBOX1 BCL11A BDKRB1 BDKRB2 BEX5 BHLHE41 BICDL1 BIK BMP4 BMP6 BMP7 BNC2 BRINP3 BST2 C11orf87 C1QL2 C3 C6orf118 C7orf57 CA9 CACHD1 CACNA1B CACNA2D3 CALCA CALHM1 CAMSAP3 CAVIN3 CBFA2T3 CCDC160 CCDC170 CCK CCL2 CCL3 CCNA1 CCND2 CCSER1 CD1D CD200 CD24 CD300C CD300LB CD34 CD55 CD74 CD9 CDA CDC20B CDH10 CDH11 CDH16 CDH5 CDH6 CDKN2C CDS1 CELA1 CELF2 CES1 CFAP100 CFAP107 CFAP141 CFAP144 CFAP276 CFAP46 CFAP52 CFAP61 CFAP65 CFAP77 CFAP90 CFTR CH25H CHI3L1 CHL1 CHRDL1 CHRNA4 CIMAP3 CIMIP5 CLDN9 CLEC11A CLEC2B CLEC7A CLGN CLU CNGA1 CNR1 CNTN5 COBL COCH COL11A1 COL12A1 COL15A1 COL18A1 COL1A2 COL22A1 COL2A1 COL3A1 COL4A3 COL4A4 COL4A6 COL6A1 COL6A2 COL6A3 COLEC10 CP CPA6 CPXM1 CPXM2 CRACD CRB2 CRISP2 CRISPLD1 CRYBG1 CRYM CSF1R CSF3 CSH1 CTNND2 CTSH CTTNBP2 CX3CL1 CXCL1 CXCL2 CXCL8 CYP27A1 CYP46A1 CYP7B1 CYTL1 DAPK1 DCDC2C DCN DEPP1 DIRAS2 DIRAS3 DLGAP1 DLGAP2 DLGAP3 DLL4 DLX3 DMKN DMRT1 DNAAF1 DNAH7 DNAH9 DNAJC15 DNAJC5G DOK5 DPP4 DPYSL5 DRC1 DRC7 DRD5 DSC1 DSG2 DSP DTHD1 DYNLT5 ECEL1 EDARADD EGR1 EGR4 EHF ELFN1 ELMO1 ELMOD1 EML5 ENKUR ENPP1 ENPP2 ENPP4 ENPP5 ENTREP1 EPAS1 EPHB6 EPHX4 EPPIN EPYC EREG ERICH3 ERMN ESM1 ESPNL ESRP1 ESRRG ETV4 F2RL2 FABP7 FAM110C FAM181A FAM184A FAM209A FAM81B FBLN1 FBLN5 FBN3 FCMR FEZF1 FEZF2 FGF14 FGF19 FGF9 FIBCD1 FLI1 FLT1 FLT3 FNDC1 FOCAD FOXA1 FOXF1 FOXJ1 FOXN4 FRMD3 FSTL5 FXYD5 GABRA2 GABRE GABRG1 GABRG2 GADD45G GAL GALNT14 GAP43 GATA4 GATA5 GATM GCNT2 GDA GDF6 GDPD2 GFAP GGT5 GJB6 GLP2R GMNC GNAI1 GOLT1A GPC3 GPC5 GPC6 GPM6B GPR37L1 GPR55 GPR68 GRAMD1C GRB14 GRIA4 GRIN2B GRIN3A GRIP2 GRPR GSC GSC2 GSTM3 GSX2 H4C5 HAP1 HAS1 HCK HCN4 HELT HILPDA HLA-DPA1 HLA-DRA HLA-DRB1 HLF HMX1 HMX2 HMX3 HOXB2 HOXB3 HOXB4 HOXB7 HOXB9 HRH2 HS3ST1 HS6ST2 HS6ST3 HSH2D HSPB3 HSPB8 HTR3A HTRA1 HYDIN IDO1 IFI27 IFITM1 IGF2 IGF2BP1 IGFBP2 IGFBP3 IGFBP5 IGFBP6 IGFL3 IGSF9B IHH IL11 IL13RA2 IL24 IL36RN IL4R IL5RA INHBA INHBB INSIG1 INSIG2 IQGAP2 IRAK3 IRF4 IRX4 ISL1 ITGA7 ITGA9 ITIH5 KCNA1 KCNA3 KCNB2 KCNH5 KCNJ16 KCNJ2 KCNJ8 KCNK1 KCNK10 KCNK13 KCNK5 KCNMA1 KCNN3 KCNS3 KIF1A KIT KLF14 KLHDC7A KLHDC7B KLHDC8A KLK1 KLRG2 KRT17 KRT18 KRT34 KRT75 KY LAD1 LAMA1 LAMA2 LAMP3 LAMP5 LARGE2 LGALS3 LGALS9 LHX5 LHX6 LHX8 LONRF2 LOXL1 LRAT LRRC15 LRRC2 LRRC32 LRRC9 LRRIQ1 LRRN1 LY75 LYPD6B MAB21L2 MAGEA1 MAGEB6 MAGEC1 MAGEC2 MAN1A1 MAP3K19 MAP3K21 MAP3K9 MAP6 MARCO MCIDAS MDK ME1 MEOX2 MERTK MET MFAP4 MFNG MGMT MGP MIMS1 MKX MLC1 MME MMP10 MMP3 MMRN1 MORN5 MPO MPZL2 MSI1 MSTN MSX2 MYBPH MYCT1 MYH10 MYLK MYO10 MYO16 MYO1D MYOF NALF1 NDP NEDD9 NEFH NEFM NES NETO1 NFASC NIBAN1 NIPAL1 NKX2-1 NKX2-8 NKX6-1 NLGN4X NMRK2 NMUR2 NOTO NOVA1 NPY1R NPY2R NR2E1 NRCAM NRN1 NSG1 NT5E NTF3 NTN1 NTRK2 NTSR1 OLFML2A OR4A16 OR51B4 OVOL2 P2RX2 P2RY1 PABPC4L PACSIN1 PAX2 PCDH15 PCDH17 PCOLCE2 PCYT1B PDE9A PDGFC PDGFRL PDK4 PDX1 PDYN PGR PHF24 PI15 PI16 PI3 PITX2 PLAT PLAU PLBD1 PLCH1 PLCXD3 PLEK2 PLEKHG1 PLPPR5 PMP2 PNLIPRP3 POSTN PPIC PPP1R16B PPP1R1A PPP1R1B PPP1R9A PPP2R2C PPP4R4 PRDM8 PREX1 PREX2 PROK2 PROM1 PROX1 PRSS16 PRSS22 PRSS35 PSG1 PSG2 PSG5 PTF1A PTGER2 PTGER4 PTGIR PTGS2 PTN PTPRO PTPRZ1 PYCARD PZP RAB3B RAB3C RAET1L RAI2 RASGEF1B RASSF2 RBFOX1 RBM11 RBP1 RBPMS REG3G RFTN2 RFX4 RGMA RGS13 RIPK4 RIPOR2 RIPPLY2 RNF128 RNF223 RPE65 RPRM RPS4Y1 RPS4Y2 RSPH1 RSPH4A RSPO1 RTN1 RYR2 S100A10 S100P SAMD5 SBSN SCG2 SCUBE3 SDK1 SDR16C5 SELENOV SEMA3D SEMA3E SEMA3G SEMA6A SERPINA1 SERPINA2 SERPINA6 SERPINB1 SERPINB7 SERTAD4 SEZ6 SFRP2 SGCD SH3BGRL2 SIGLEC9 SLC12A7 SLC15A1 SLC16A9 SLC25A27 SLC30A2 SLC35D3 SLC35F1 SLC40A1 SLC47A2 SLC4A4 SLC6A17 SLC7A2 SLC7A3 SLITRK4 SLPI SMOC2 SNAP91 SNCAIP SNTB1 SNTG2 SORL1 SOX11 SOX2 SOX21 SOX6 SP6 SPACA3 SPINK1 SPINT1 SPOCK3 SPON2 SPP1 SPRR2D SPRY4 SRGN ST8SIA2 ST8SIA4 STAC STC1 STEAP1 STK26 STOML3 STON1-GTF2A1L STXBP2 SULF2 SUSD2 SUSD5 SV2B SYNPR SYT1 SYT13 SYT14 SYT7 SYTL5 TACR1 TAFA5 TAL1 TBX20 TBXT TC2N TCEAL2 TCEAL7 TCF15 TCIM TDRD15 TEKT1 TENM2 TENM4 TFAP2B TFCP2L1 TFPI TGFA TGFB1I1 TM4SF1 TMEM100 TMEM108 TMEM130 TMEM150C TMEM158 TMEM163 TMEM176A TMEM176B TMEM200A TMEM200C TMEM233 TMEM255A TMEM273 TMEM74 TMEM92 TMEM98 TMIE TMOD1 TMPRSS7 TNC TNFRSF11B TOGARAM2 TOX3 TPM2 TPPP3 TRIM22 TRIML2 TRPV4 TSPOAP1 TTC22 TTLL9 TTYH1 TUNAR TUSC1 TXK TYRP1 UBE2QL1 UGT3A2 UGT8 UNC5D UNC80 UNCX USP53 VCAN VDR VGF VGLL2 VIP VIT VSNL1 VWA3A VWA3B VWA5B2 VWDE WDR38 WDR49 WIPF1 WNT3A WT1 XAF1 XAGE5 XDH XKR6 XYLT1 ZBBX ZBP1 ZDHHC15 ZDHHC23 ZFR2 ZMAT4 ZMYND10 ZNF385B ZNF518B
Column: 12920_2025_2218_MOESM1_ESM.xlsx-Both_Up-down-Gene_1

Genes (2289): ABCA5 ABCA7 ABCB9 ABCC3 ABCC8 ABCD2 ABHD15 ABHD6 ABI1 ABI3 ABI3BP ABLIM3 ABRACL ACAA2 ACACB ACADS ACBD5 ACCS ACE ACOT11 ACOX2 ACSL1 ACSL3 ACSM5 ACSS3 ACTA2 ACTC1 ACTL6B ACTN1 ACTN4 ACVR2B ADA2 ADAM12 ADAM19 ADAM22 ADAM33 ADAMTS1 ADAMTS13 ADAMTS14 ADAMTS15 ADAMTS2 ADAMTS7 ADAMTSL1 ADAMTSL4 ADARB2 ADCY1 ADCY2 ADCY8 ADCYAP1R1 ADGRB2 ADGRD1 ADGRE5 ADGRL2 ADGRL4 ADGRV1 ADHFE1 ADM ADORA1 ADPRH ADSS1 AEBP1 AEN AFAP1L1 AFF2 AGAP6 AGAP9 AHNAK2 AHR AIFM3 AJUBA AK4 AKAP12 AKAP3 AKAP6 AKR1C3 ALCAM ALDH1L1 ALDH1L2 ALDH2 ALDH5A1 ALDH7A1 ALDOC ALG6 ALK ALOX15B ALOX5 ALOX5AP ALPK1 ALPK3 ALS2CL AMER2 AMER3 AMH AMIGO2 AMOTL2 ANGPT1 ANGPT2 ANGPTL2 ANKRD16 ANKRD26 ANKRD35 ANKRD65 ANO6 ANTXR2 ANXA1 ANXA2 ANXA5 AOPEP APLN APLNR APOBEC3C APOBEC3G APOBR APOE APOL1 APOL4 APOL6 AQP1 AQP4 ARAP3 ARC ARFGEF3 ARHGAP11A ARHGAP12 ARHGAP15 ARHGAP18 ARHGAP20 ARHGAP25 ARHGAP29 ARHGAP31 ARHGEF15 ARHGEF25 ARK2C ARL3 ARL4C ARMC9 ARMCX4 ARPP21 ARRDC4 ARSD ARSJ ARX ASAH2B ASB13 ASCC1 ASF1B ASGR1 ASIC1 ASIC3 ASIC4 ASL ASPHD2 ASPM ASS1 ASXL3 ATAT1 ATCAY ATF5 ATOH8 ATP1A1 ATP1B2 ATP2B1 ATP6V1G2 AURKA AURKB AVIL B3GALNT2 B3GALT1 B3GLCT B3GNT5 B3GNT7 B9D2 BACE2 BAIAP3 BATF2 BAX BBOF1 BCAM BCAN BCAP29 BCAR3 BCAT1 BCL3 BCL6 BCL6B BCL7A BCR BDH1 BEND7 BEST3 BEX1 BGN BHLHE40 BICC1 BICD1 BID BIRC5 BLM BMAL1 BMAL2 BMP2 BMP4 BMPR1A BOP1 BRCA1 BST2 BTAF1 BTBD17 BTN2A2 BUB1 BUB1B C10orf105 C11orf96 C14orf132 C16orf89 C1QL1 C1QTNF1 C1R C1RL C1S C1orf54 C1orf94 C2 C3 C5AR1 C8orf34 CA10 CA12 CA2 CA3 CA5B CABCOCO1 CACNA1A CACNA1G CACNG2 CADM2 CADPS2 CALCRL CALD1 CALN1 CALU CAMK2B CAMK2D CAMKMT CAMSAP3 CAP2 CAPG CAPN5 CAPS CARD19 CARD6 CARMIL1 CARMIL3 CASP1 CASP3 CASP4 CASP6 CASP7 CASP8 CASP9 CASQ1 CAST CASTOR1 CAV2 CAVIN1 CBLB CBLN1 CBLN4 CBR1 CBS CC2D1A CCDC102A CCDC120 CCDC125 CCDC146 CCDC184 CCDC30 CCDC34 CCDC40 CCDC61 CCDC69 CCDC71L CCDC74A CCDC8 CCL2 CCL3 CCL3L1 CCL4 CCL4L2 CCM2 CCN1 CCN2 CCNA2 CCNB1 CCNB1IP1 CCNB2 CCNYL1 CCSER2 CCT6A CD109 CD151 CD163 CD164 CD180 CD24 CD248 CD276 CD302 CD34 CD38 CD40 CD44 CD58 CD63 CD74 CD93 CDC123 CDC20 CDC42EP3 CDC45 CDC6 CDCA5 CDCA7 CDCA7L CDCA8 CDH18 CDH20 CDH23 CDH4 CDH5 CDH6 CDHR1 CDK1 CDK2 CDK6 CDKN2C CDO1 CDON CDR2 CDS1 CEBPA CEBPD CECR2 CELSR1 CELSR3 CEMIP CEMIP2 CENPE CENPF CENPH CENPL CENPN CENPU CENPV CEP112 CEP135 CERKL CETN2 CFAP184 CFAP221 CFAP276 CFAP43 CFAP46 CFAP90 CFAP91 CFH CFI CGNL1 CGREF1 CH25H CHAF1A CHAF1B CHCHD10 CHCHD2 CHD7 CHEK1 CHGB CHI3L1 CHI3L2 CHIT1 CHL1 CHPF2 CHRM3 CHRNA4 CHST15 CHST2 CHST6 CHST7 CHST8 CHST9 CIITA CIMAP3 CITED2 CKAP2L CLCN2 CLDN10 CLEC2D CLEC7A CLGN CLIC1 CLTCL1 CLU CLYBL CMPK2 CMTM5 CMTM7 CMYA5 CNGA3 CNIH3 CNN3 CNPY4 CNR1 CNRIP1 CNTN3 COBL COBLL1 COL11A2 COL12A1 COL14A1 COL16A1 COL18A1 COL1A1 COL1A2 COL20A1 COL22A1 COL27A1 COL3A1 COL4A1 COL4A2 COL4A6 COL5A1 COL5A2 COL5A3 COL6A1 COL6A2 COL6A3 COL7A1 COL8A1 COL8A2 COL9A2 COL9A3 COLEC12 COLGALT1 COPZ2 CORO2B CORO6 COTL1 COX7A1 COXFA4L2 CP CPEB2 CPED1 CPM CPNE4 CPNE8 CPPED1 CPQ CPS1 CPVL CPXM2 CRACD CRACDL CRB2 CREB3L1 CREB3L4 CREB5 CRISPLD1 CRISPLD2 CRLF1 CROT CRTAC1 CRYAB CRYZ CSDC2 CSKMT CSMD3 CSNK1E CSRP1 CST3 CTBS CTNNA3 CTSA CTSC CTSK CTSS CTSZ CTTNBP2 CTXND1 CUBN CUL7 CUX2 CXCL14 CXCR4 CXXC4 CYB561 CYB5R1 CYB5R2 CYBRD1 CYCS CYGB CYP1B1 CYP27A1 CYP2E1 CYP4F11 CYP4V2 CYSTM1 CYTL1 DAAM2 DACH1 DACH2 DAP DAPL1 DBNDD1 DBX2 DCHS1 DCHS2 DCN DCT DCTD DCX DDB2 DDIT4L DDR2 DDX25 DDX60 DDX60L DEDD2 DENND2A DEPP1 DESI2 DGCR6 DGKB DGKK DHRS13 DHRS2 DHTKD1 DHX58 DIO2 DIRAS3 DISP3 DKK3 DLC1 DLEC1 DLG5 DLGAP1 DLL1 DLL3 DLL4 DLX1 DNAAF1 DNAAF5 DNAH5 DNAH9 DNAI4 DNAJA4 DNAJC12 DNALI1 DNM3 DOCK6 DOK3 DPP10 DPY19L1 DPYD DPYSL4 DRAXIN DRC4 DRC9 DSCAM DSCAML1 DSN1 DSP DTL DTX2 DTX3 DTX3L DUSP10 DUSP23 DUSP26 DUSP4 DUSP5 DUSP6 DUSP9 DYNC2I2 DYNLT3 DYNLT5 DYRK3 E2F1 EBF1 EBF4 ECE1 ECHDC2 ECM1 ECM2 ECT2 EDA2R EEF1AKMT1 EEF1AKMT3 EEPD1 EFEMP1 EFEMP2 EFHC1 EFHD2 EFNA5 EFNB1 EFNB2 EFS EGFR EGR1 EHD2 EHD4 EIF3E EIF3H EIF3L EIF4B ELAPOR1 ELF4 ELFN2 ELK3 ELMO1 ELN ELOVL2 EMID1 EMILIN1 EMILIN2 EMILIN3 EMP1 EMP2 EMP3 EMX2 ENC1 ENG ENHO ENPEP ENTPD2 ENTREP2 EOGT EOLA1 EPB41L4A EPC1 EPCIP EPDR1 EPHA2 EPHA3 EPHA5 EPHA7 EPHB1 EPHB2 EPHB4 EPHX2 EPOP EPS8L2 EPSTI1 ERBB2 ERICH3 ERMAP ERRFI1 ESAM ESPL1 ETNK2 ETNPPL ETV1 ETV4 EVA1C EVC EVI2B EXD3 EYA1 EYA2 F11R F2RL1 F3 F5 FABP5 FABP7 FAH FAHD2B FAM110A FAM110B FAM111A FAM114A1 FAM133A FAM13C FAM181A FAM20C FAM221A FAM222A FAM3C FAM43A FAM43B FAM50B FAM78B FANCA FANCD2 FANCI FAR2 FAS FBLIM1 FBLL1 FBLN1 FBLN2 FBLN5 FBLN7 FBN1 FBN3 FBXL7 FBXO17 FBXO6 FBXW4 FBXW9 FCER1G FCGBP FCGR2A FCGR3A FCHSD1 FCHSD2 FERMT1 FES FGF1 FGF12 FGF17 FGFBP3 FGFR1 FGFR3 FGFRL1 FGGY FGL2 FGR FHDC1 FHL2 FHL3 FILIP1L FKBP10 FKBP5 FKBP9 FLNA FLNC FLRT1 FLT4 FMNL1 FMOD FN1 FNDC10 FNDC3B FOLR2 FOXC1 FOXJ1 FOXM1 FOXO1 FOXO4 FOXO6 FPGT FRA10AC1 FRAT1 FREM2 FREM3 FRMD4B FRMD5 FRMPD3 FRY FRZB FSD1 FSTL1 FSTL5 FTL FUCA1 FUCA2 FUT8 FUT9 FXYD1 FXYD5 FXYD6 FZD1 FZD2 FZD5 FZD6 FZD7 FZD8 GAB3 GABBR1 GABRA2 GABRA3 GADD45A GAL3ST4 GALM GALNT13 GALNT14 GALNT2 GALNT6 GALNT9 GAP43 GAREM2 GAS1 GAS7 GASK1A GASK1B GATA2 GATM GBP1 GBP3 GBP4 GBX2 GCA GCLC GCLM GDAP1L1 GDF1 GDF10 GDF7 GDPD1 GDPD2 GFRA1 GGH GGT5 GGTA1 GIMAP2 GINS1 GINS2 GJA1 GJA4 GJC1 GLA GLB1L GLI2 GLI3 GLIPR1 GLMP GLRA3 GLRX GLUD1 GMPR GNAL GNG11 GNG12 GNG4 GNG5 GNG7 GNS GOLGA8A GOLGA8B GPC5 GPD1 GPI GPNMB GPR12 GPR158 GPR173 GPR179 GPR183 GPR27 GPR37 GPR37L1 GPR4 GPRASP1 GPRC5C GPRIN3 GPSM1 GPT GPX3 GPX7 GRAMD1C GRB10 GREB1L GREM1 GRHL3 GRIA1 GRIA2 GRIA4 GRID1 GRID2 GRIK1 GRIK2 GRIK4 GRIN3A GSAP GSDMB GSDMD GSE1 GSTK1 GSTM5 GTPBP4 GTSE1 GUSB GYG2 H2AC25 H2AJ HACD4 HAMP HAPLN1 HAPLN3 HCN3 HDAC4 HDHD3 HDIP1 HEBP1 HEBP2 HELZ2 HENMT1 HERC5 HERC6 HES1 HES4 HES5 HES6 HEXB HEY1 HEY2 HEYL HFE HFM1 HGF HHAT HHIP HIP1R HIVEP3 HJURP HK2 HLA-A HLA-B HLA-C HLA-DMA HLA-DMB HLA-DOA HLA-DPA1 HLA-DPB1 HLA-DQA1 HLA-DQB1 HLA-DRA HLA-DRB1 HLA-DRB5 HLA-F HMCN2 HMGB2 HMGN5 HMOX1 HMX1 HOGA1 HOPX HPS1 HPSE2 HRH1 HS2ST1 HS6ST3 HSD3B7 HSF4 HSPA4L HSPB1 HSPB6 HSPG2 HTATIP2 HTR2C HVCN1 HYAL2 HYCC1 HYDIN ICAM1 ID1 ID3 ID4 IER5 IER5L IFI27 IFI44 IFI6 IFIH1 IFITM10 IFITM2 IFITM3 IFNGR2 IFNLR1 IFT22 IFT56 IGDCC4 IGF2BP2 IGFBP2 IGFBP3 IGFBP4 IGFBP5 IGFBP6 IGFBP7 IGFN1 IGSF3 IGSF9B IKBIP IKZF5 IL13RA1 IL13RA2 IL17D IL17RB IL17RC IL18 IL1RAP IL32 IMPDH2 INA INAFM1 INHBB INPP5D INSYN2B INTU IPMK IQGAP1 IQGAP2 IQGAP3 IRAK2 IRF1 IRF7 IRX2 ISG15 ISLR ISYNA1 ITGA1 ITGA11 ITGA2 ITGA3 ITGA5 ITGA6 ITGA7 ITGAL ITGAX ITGB1 ITGB2 ITGB3BP ITGB4 ITGB8 ITIH5 ITM2C ITPKB ITPKC ITPR1 ITPR3 ITPRID2 ITPRIPL1 JADE1 JADE3 JAG1 JAK3 JMJD1C JPH3 JPH4 JUP KANK2 KAT6B KATNAL2 KCNB1 KCNC4 KCND2 KCNE4 KCNE5 KCNF1 KCNH1 KCNH8 KCNIP1 KCNIP2 KCNIP3 KCNJ11 KCNJ5 KCNJ6 KCNK12 KCNK3 KCNMB1 KCNN2 KCNN3 KCNQ5 KCNS1 KDELR1 KDELR2 KDR KHNYN KIAA0040 KIAA0319 KIAA1217 KIAA1614 KIAA1755 KIF13A KIF15 KIF16B KIF17 KIF19 KIF20A KIF21B KIF23 KIF24 KIF26A KIF26B KIF2C KIF4A KIF6 KIF9 KIFC1 KIFC3 KIRREL3 KIZ KLHDC8A KLHDC9 KLHL25 KLHL26 KLHL28 KLHL29 KLHL4 KLHL6 KLRC2 KMT2A KNL1 KNTC1 KPNA2 KSR2 KYAT1 L1CAM LACC1 LAIR1 LAMA2 LAMA4 LAMB1 LAMB2 LAMC1 LAMC3 LAP3 LASP1NB LATS2 LCAT LCNL1 LCP2 LDAF1 LDHA LEF1 LFNG LGALS1 LGALS3 LGALS3BP LGALS8 LGI1 LGI4 LGR4 LGR5 LGR6 LHFPL2 LHFPL3 LHFPL6 LHX5 LIF LIG1 LILRA2 LITAF LLGL2 LMNA LMNB1 LMO1 LMO2 LOX LOXL2 LPAR1 LPAR6 LPCAT2 LPL LRAT LRATD1 LRATD2 LRCH2 LRIG1 LRP1B LRP4 LRRC1 LRRC17 LRRC2 LRRC25 LRRC32 LRRC34 LRRC55 LRRC75A LRRC75B LRRC8A LRRFIP1 LRRTM3 LRRTM4 LSP1 LTBP1 LTBP2 LTBR LTF LUM LUZP2 LYN LYPD6 LYVE1 LYZ LZTS1 MACROD1 MACROH2A2 MAFK MAGEH1 MAGEL2 MAML2 MAML3 MAN1C1 MAOB MAP1LC3A MAP2 MAP2K3 MAP3K1 MAP3K20 MAP3K6 MAP3K7CL MAP4K5 MAPK4 MAPK8 MAPT MARCHF8 MARCKS MARVELD1 MARVELD3 MAST1 MATCAP1 MATCAP2 MATN2 MB21D2 MBIP MBNL3 MBOAT7 MC1R MCAM MCC MCF2L2 MCM2 MCM4 MCM8 MCMDC2 MCTP1 MCUB MDFI MDFIC MDGA2 MDH1B MDK MDM2 ME1 MECOM MEGF10 MEGF11 MEGF6 MEIS1 MELK MEOX2 MEST MET METTL1 MEX3A MEX3B MFAP4 MGAT4C MGMT MGP MGST2 MICA MICAL2 MICALL2 MICU1 MIPOL1 MIS18BP1 MKI67 MKRN3 MKX MLF1 MMP14 MMP16 MMP2 MN1 MNS1 MOXD1 MPV17L MR1 MRAP2 MRC1 MRC2 MREG MRPS17 MS4A6A MSN MSR1 MST1 MSTN MSX2 MT1E MT1F MT1G MT1M MT1X MT3 MTAP MTHFD2 MTMR11 MTMR7 MTPAP MTTP MUC1 MX1 MX2 MXI1 MXRA5 MXRA7 MXRA8 MYADM MYBL2 MYC MYCBP MYCL MYCN MYD88 MYH7 MYH9 MYL12A MYL9 MYLK MYO16 MYO1B MYO1E MYO5B MYO5C MYO9B MYOF MYOT MYT1 N4BP3 NAAA NAALADL2 NALCN NALF1 NAMPT NANP NAP1L3 NAT16 NBEAL2 NCAM1 NCAPG NCAPG2 NCAPH NCEH1 NCF2 NDC80 NDE1 NDN NDNF NDRG2 NECTIN2 NEK11 NEK6 NELL2 NEMP1 NES NET1 NETO2 NEU4 NEXN NFAM1 NFASC NFATC1 NFATC2 NFE2L3 NFKBIZ NGFR NHSL3 NIBAN1 NID2 NINL NIPAL2 NIPAL3 NIPSNAP2 NIPSNAP3A NKAIN1 NKAIN4 NKD1 NLGN2 NLRC5 NMB NME5 NMI NMNAT3 NMRAL1 NNAT NNMT NOD1 NOG NOS2 NPAS2 NPC2 NPEPL1 NPHP1 NPNT NPPA NPTX2 NQO1 NR2E1 NR2F2 NR4A2 NRG3 NRP1 NRSN1 NSG2 NSUN5 NSUN6 NT5DC3 NT5E NTAN1 NTN4 NTNG1 NTNG2 NTRK2 NUCB1 NUDT11 NUDT19 NUF2 NUMA1 NUP210 NUSAP1 NWD1 NXPH1 NXPH4 OAS1 OAS2 OAS3 OCIAD2 ODAD4 OGDHL OGN OLFM2 OLFML2A OLFML3 OLIG1 OLIG2 OLR1 OPHN1 OPLAH ORAI1 ORC6 OS9 OSBPL10 OSBPL11 OSBPL1A OSBPL3 OSGIN2 OSMR OTOG OTOGL OTUD1 OXTR P2RX6 P2RX7 P2RY1 P3H2 P3H4 P4HA2 PABPC1 PABPC1L PABPC5 PACSIN3 PADI2 PAK1 PALLD PALMD PAMR1 PARD3 PARP10 PARP12 PARP14 PARP9 PARVB PASK PATJ PATZ1 PAWR PBK PBX3 PBXIP1 PCBP3 PCBP4 PCDH11X PCDH15 PCDHA1 PCDHB7 PCDHGA9 PCLAF PCOLCE PCSK5 PCSK6 PCTP PDE1C PDE5A PDE6B PDE7B PDE8B PDGFA PDGFD PDGFRA PDGFRB PDIA4 PDIA5 PDK3 PDLIM1 PDLIM3 PDLIM4 PDLIM7 PDPN PDSS1 PDZD4 PEA15 PECAM1 PELI2 PGCKA1 PGF PGM2 PGM5 PHEX PHF11 PHF21B PHKA2 PHLDA1 PHLDA3 PHTF1 PHYHIPL PIANP PICK1 PID1 PIERCE1 PIK3C2B PIMREG PIP4K2C PIP5K1B PIPOX PIR PIRT PKD2 PKIB PKMYT1 PLA2G4A PLA2G5 PLAAT3 PLAGL1 PLAT PLAU PLAUR PLB1 PLCB1 PLCE1 PLD5 PLEKHA4 PLEKHF1 PLEKHG1 PLIN2 PLK2 PLK3 PLK4 PLLP PLN PLOD2 PLOD3 PLP2 PLPPR1 PLPPR3 PLPPR4 PLS3 PLSCR1 PLTP PLXDC1 PLXND1 PMEPA1 PMP22 PNKP PNPLA4 POC1A PODN POGLUT3 POLR1D POLR2F POLR2L POSTN PPARGC1A PPCS PPFIBP1 PPIC PPIF PPIL6 PPL PPM1L PPM1M PPP1R15A PPP1R3B PPP1R3G PPP2R5A PRAM1 PRC1 PRDM1 PRDM16 PRDX1 PRDX6 PRELP PRIMA1 PRKCD PRKD2 PRKG2 PRKX PRLHR PROCR PRODH PROM1 PROS1 PROSER3 PRPS2 PRR36 PRR5 PRR7 PRSS12 PRSS23 PRSS35 PRTFDC1 PRTG PSD4 PSEN2 PSMB9 PSPH PSRC1 PSTPIP1 PTCH1 PTCHD1 PTGFRN PTGR1 PTGS1 PTK2B PTN PTPN14 PTPN3 PTPN9 PTPRC PTPRT PTTG1 PYGL PYGM QNG1 QPCT QPRT RAB18 RAB27A RAB27B RAB32 RAB33A RAB33B RAB34 RAB36 RAB3D RAB3IL1 RAB7B RAC2 RAC3 RAD51AP1 RADIL RAMP3 RANBP17 RAP2A RARB RARRES2 RASGEF1A RASGEF1C RASL10A RASSF4 RASSF5 RASSF7 RASSF8 RBBP8 RBM17 RBM47 RBMS1 RBP1 RBPJ RBPMS RCAN1 RCAN3 RCOR2 RDH10 RDH13 REC8 REEP4 RELL2 REPS2 REST RET RFC2 RFTN2 RGMB RGN RGR RGS1 RGS11 RGS14 RGS16 RGS3 RGS6 RGS8 RGS9 RHBDF1 RHBDL3 RHOC RHOJ RHPN2 RICTOR RILP RIN1 RINL RIOX1 RIOX2 RIPK2 RIPOR3 RIPPLY2 RLBP1 RND2 RND3 RNF112 RNF135 RNF150 RNF175 RNF207 RNF39 ROBO2 RORB RPA3 RPGR RPL15 RPL22 RPL23 RPL3 RPL30 RPL37 RPL4 RPL5 RPL7 RPL7A RPLP0 RPP25 RPRM RPS12 RPS24 RPS25 RPS29 RPS3 RPS3A RPS6 RPS6KA1 RPS6KA6 RPSA RRBP1 RREB1 RRM2 RSAD2 RSPH1 RSPO2 RTN1 RTP5 RUBCNL RUNDC3A RUNX1 RUNX1T1 RUNX2 RYR3 S100A10 S100A11 S100A13 S100A16 S100A4 S100A6 S100A9 S100B S1PR3 SAMD11 SAMD9 SAMD9L SAPCD2 SATB1 SBNO2 SCD SCG3 SCN3A SCN7A SCNN1D SCPEP1 SCRT1 SCRT2 SDC1 SDC2 SDC3 SDC4 SDK1 SDK2 SEC24D SEC31B SEC61G SEL1L3 SELENBP1 SELENOM SELENON SELL SEMA3A SEMA3E SEMA3F SEMA4G SEMA6B SEMA6D SEPHS1 SEPTIN14 SERINC2 SERINC5 SERPINA1 SERPINA5 SERPINB1 SERPINB6 SERPINB8 SERPINE1 SERPINF1 SERPING1 SERPINH1 SERTAD1 SERTAD3 SETD9 SEZ6L SFRP2 SFRP4 SFXN2 SGF29 SGMS2 SGO2 SGSM1 SH3BGR SH3GL2 SHANK2 SHC1 SHCBP1 SHD SHF SHFL SHISA7 SHROOM1 SHROOM3 SIGLEC14 SIMC1 SINHCAF SIPA1L1 SIPA1L3 SIRT1 SIX1 SKAP2 SKP2 SLA SLC10A4 SLC11A1 SLC12A7 SLC12A8 SLC13A3 SLC13A5 SLC15A2 SLC15A3 SLC16A3 SLC16A4 SLC16A9 SLC18B1 SLC1A1 SLC1A4 SLC1A5 SLC1A6 SLC20A1 SLC22A15 SLC22A6 SLC25A1 SLC25A20 SLC25A24 SLC25A43 SLC25A45 SLC25A48 SLC26A1 SLC26A2 SLC27A1 SLC27A3 SLC2A10 SLC2A4 SLC2A4RG SLC30A7 SLC35D1 SLC35G2 SLC37A2 SLC38A1 SLC38A3 SLC39A12 SLC39A8 SLC41A2 SLC43A3 SLC44A3 SLC47A1 SLC47A2 SLC4A11 SLC4A3 SLC66A3 SLC67A1 SLC6A11 SLC6A9 SLC7A10 SLC7A11 SLC7A14 SLC7A7 SLC8A3 SLC9A1 SLCO2A1 SLCO3A1 SLCO5A1 SLF1 SLFN11 SLIT1 SLITRK1 SLITRK5 SMAD9 SMC4 SMIM10 SMIM18 SMIM3 SMIM45 SMIM5 SMO SMOC1 SMPD3 SMS SMYD2 SNED1 SNORC SNRPE SNTA1 SNTG1 SNX10 SNX22 SOCS2 SOCS3 SOD2 SOD3 SORBS2 SORCS2 SORCS3 SOX3 SOX4 SOX6 SOX8 SP100 SP140L SPA17 SPAG1 SPAG5 SPARCL1 SPATA33 SPATA6 SPATS2L SPC24 SPEF1 SPEF2 SPHKAP SPMIP4 SPN SPOCD1 SPON2 SPP1 SPRED1 SPRED2 SPRED3 SPRY1 SPRY2 SPRY4 SQOR SRPX2 SRRM3 SSC5D SSH3 SSTR1 SSTR2 SSX2IP ST6GALNAC5 ST8SIA4 ST8SIA5 STAC2 STARD10 STAT1 STAT5A STAT6 STC2 STEAP3 STIL STK17A STK17B STK32B STK40 STON1 STOX1 STPG1 STX3 SULF2 SULT1A1 SUMF2 SUPT3H SUSD2 SUSD5 SVEP1 SVIL SWAP70 SYDE1 SYN3 SYNJ2 SYNPO SYT6 SYTL3 SYTL4 TACC3 TACR1 TAF3 TAGLN TAGLN2 TAP1 TASOR2 TAX1BP3 TBC1D1 TBC1D10A TBKBP1 TC2N TCEA3 TCEAL2 TCEAL6 TCF12 TCF19 TCF7 TCF7L1 TCIM TCIRG1 TCTN1 TCTN2 TEAD2 TEAD3 TEKT1 TENM1 TENM3 TENT5A TET1 TEX30 TFAP2E TFAP4 TFCP2L1 TFEC TFPI TFRC TGFB2 TGFB3 TGFBI TGIF1 TGIF2 THBD THBS1 THBS2 THBS4 THNSL1 THNSL2 THRA THSD1 TIGAR TIMELESS TIMP1 TIMP4 TIPE1 TJP2 TK1 TLCD1 TLCD3B TLE6 TLR1 TLR2 TLR3 TLR4 TLX1 TM4SF1 TM4SF18 TMBIM1 TMCO4 TMEFF2 TMEM100 TMEM106C TMEM121 TMEM121B TMEM132A TMEM140 TMEM150C TMEM158 TMEM169 TMEM176A TMEM176B TMEM179 TMEM185B TMEM209 TMEM220 TMEM229A TMEM231 TMEM237 TMEM248 TMEM255A TMEM38A TMEM51 TMEM54 TMEM67 TMSB10 TMSB4X TMT1B TMTC2 TNC TNFAIP2 TNFAIP3 TNFRSF12A TNFRSF14 TNFRSF19 TNFRSF1A TNFSF10 TNFSF13 TNK2 TNNT1 TNR TNXB TOP2A TOX TOX3 TP53I13 TPBG TPM4 TPPP3 TPX2 TRAF1 TRAF5 TRAM1 TRANK1 TRAPPC5 TREM2 TRIB2 TRIM14 TRIM21 TRIM22 TRIM36 TRIM38 TRIM47 TRIM5 TRIM56 TRIM59 TRIM67 TRIP10 TRIP13 TRIP4 TRIP6 TRMT9B TROAP TRPM3 TRPM4 TRPV2 TRPV3 TSHR TSHZ2 TSPAN12 TSPAN13 TSPAN18 TSPAN31 TSPAN4 TSPYL2 TSPYL5 TSTD1 TTC38 TTC39B TTC39C TTC7A TTF2 TTLL12 TTR TTYH3 TUB TUBA1C TUBB2A TUBB4B TUBB6 TUFT1 TWNK TWSG1 TYMP TYMS TYSND1 UACA UBASH3B UBE2C UBE2S UBE2T UBXN10 UBXN11 UCN UGCG UGP2 UGT8 UNC5C UNC5D UNC79 UNC80 UNC93B1 UPP1 USH1C USP3 USP43 USP49 USP51 USP53 USP54 UST VAMP5 VANGL1 VASN VAV3 VAX2 VCAN VEGFA VEPH1 VILL VIM VIPR2 VOPP1 VPS13D VPS51 VWA1 VWC2L VWF WAC WARS1 WDHD1 WDR62 WDR76 WDR86 WEE1 WFDC1 WHRN WIPF3 WIPI1 WNT3 WNT7B WSCD1 WWTR1 XAF1 XKR7 XKR8 YAP1 YDJC YIPF1 YPEL4 ZBTB16 ZBTB42 ZC3H12B ZC4H2 ZCCHC12 ZCCHC24 ZDBF2 ZDHHC1 ZDHHC12 ZDHHC22 ZDHHC23 ZEB1 ZFP36 ZFPM2 ZHX2 ZIC2 ZIC5 ZMYND10 ZMYND11 ZNF217 ZNF22 ZNF248 ZNF25 ZNF276 ZNF28 ZNF32 ZNF34 ZNF347 ZNF385C ZNF385D ZNF488 ZNF518B ZNF572 ZNF681 ZNF711 ZNF74 ZNF804A ZSCAN5A ZWILCH ZYX
Column: 12920_2025_2218_MOESM1_ESM.xlsx-Mann-Whitney_IDH1-Expression_of

Paper: PMC12505565
